Paper: PMC7010688
Source: Rummagene, which extracts columns of genes from supplementary tables. Genes are given as human symbols even where the study used another organism, and not in the table's order.

Column: 41467_2020_14457_MOESM15_ESM.txt--candidate_marker_gene
Caption: of differentiation efficiency. This revealed 38 associations (FDR 10%, 11,231 genes tested; Supplementary Data **13**)  Supplementary Data 13
Genes (38): CDKN1A, GRPR, TMEM47, SMARCA1, SMS, GDF15, MOSPD2, RNF34, RNF19A, PPP1R15A, PCDH1, MMGT1, MBTPS2, APOO, ARIH1, HERC2, ZNF573, TEP1, KCTD20, TMED9, GPM6B, ALG13, TMSB4X, CUL4B, AP1S2, CDK16, ZFYVE1, CRABP2, RAB9A, C5AR1, ARMCX4, PPP3CC, CLMB, RAB11B, TBX6, ZDHHC9, CIBAR1, PGM1
